Paper: PMC12727572
Source: Rummagene, which extracts columns of genes from supplementary tables. Genes are given as human symbols even where the study used another organism, and not in the table's order.

Column: fphys-16-1701338.nxml-TABLE_1-Gene_ID
Genes (8): BAG3, CLU, GAPDH, HSPA1B, HSPB1, IL6ST, RBM3, TLR2

Column: Table2.xlsx-DEPs-Gene_name
Genes (183): ABHD6, ADGRG6, ADIPOR1, ANTXR2, APLP2, APOB, APP, ARL2BP, ARRDC3, ATP2C1, AXL, BAG3, BMPR1A, BTAF1, C5orf22, C8orf82, CALCOCO1, CALCOCO2, CARD19, CCDC127, CD320, CD81, CDCP1, CEBPB, CGAS, CHCHD2, CHD1L, CHP1, CLU, CNNM4, CRIM1, CXCL1, DDX10, DHFR, DIAPH3, DKK3, DNAJB12, DNAJC16, DSC3, DUS2, EML3, ENG, EPHA2, EPHB4, ERBB2, ESAM, EXD2, FAM241A, FAM25G, FANCD2, FANCI, FDFT1, FERMT1, FKBP9, FN1, GAA, GABARAP, GABARAPL2, GBA2, GJC1, GRN, GUSB, H1-0, HAS3, HKDC1, HSPA1B, HSPB1, HSPH1, IFITM3, IFNGR1, IL6ST, ITGA5, ITM2B, ITM2C, JAK1, KEAP1, KIRREL1, LAMB1, LAMB3, LIG1, LMAN2L, LRP10, LSR, MCRIP1, MET, MFN1, MLKL, MMP14, MMP24OS, MPHOSPH6, MPZL1, MRS2, MSMO1, MTNAP1, MTRR, NCOA4, NDFIP1, NDFIP2, NPEPL1, OCLN, OPLAH, OPTN, OSMR, PAM, PANX1, PARP12, PBXIP1, PDLIM2, PFKFB3, PGAP6, PI4K2A, PLAUR, PNKP, POLA1, POLD1, POLD2, POLD3, PRKAR1A, PSAP, PSEN1, PSME4, PUS7, RAB29, RBM19, RBM3, RHOB, RIDA, RNASE4, RNF149, SCARB1, SCD, SDC4, SDCBP, SEMA4B, SERINC3, SERPINE1, SHCBP1, SHH, SLC38A2, SLC39A1, SLC39A14, SLC4A2, SLC5A3, SLC5A6, SLC9A1, SNX17, SPINT2, SPNS2, SQLE, SQSTM1, TAX1BP1, TIMP1, TLR2, TMBIM1, TMEM127, TMEM132A, TMEM59, TNFRSF10A, TNFRSF10B, TNFRSF11B, TNIP1, TOLLIP, TOP1, TPBG, TPM1, TPRG1L, TRIM27, TSPAN14, TSR1, TYMS, UACA, UBA3, UBR5, UBR7, UGCG, UXS1, VANGL1, VPS11, VRK1, WNT5B, XTBD1, ZDHHC20, ZDHHC5
